Source: Rummagene, which extracts columns of genes from supplementary tables. Genes are given as human symbols even where the study used another organism, and not in the table's order.

Genes (1233): AASDHPPT, ABAT, ABCB1, ABCC4, ABCE1, ABHD14A, ABHD6, ACAD8, ACAT1, ACHE, ACO2, ACOT13, ACOT2, ACOT7, ACP1, ACSL3, ACTL6B, ACTN1, ACTR10, ACTR1A, ACTR1B, ACTR2, ACTR3, ACTR3B, ACYP2, ADAM17, ADAM23, ADCY2, ADCY9, ADGRB2, ADGRB3, ADGRL2, ADGRL3, ADH5, ADI1, ADIPOR1, ADK, ADORA2B, AGAP2, AHSA1, AK5, AKAP11, AKAP12, AKTIP, ALDH2, ALDH5A1, ALDOC, ALG8, ALOX5AP, AMFR, AMY1A, ANAPC13, ANK3, ANO3, ANOS1, ANXA7, AP2B1, AP2M1, AP2S1, AP3B2, AP3S1, AP4S1, APBA2, APC, APEX1, APLP2, APP, ARCN1, ARF1, ARF3, ARF4, ARF5, ARFGEF2, ARHGEF3, ARHGEF4, ARHGEF9, ARIH2, ARL1, ARL4C, ARMCX1, ARNT2, ARPC1A, ARPC2, ARPC3, ARPC5, ARPC5L, ARPP19, ASAH1, ASF1A, ASH2L, ASIC2, ASMTL, ASPH, ASTN1, ATIC, ATP13A2, ATP1A2, ATP1B1, ATP2A2, ATP2B1, ATP2B2, ATP2C1, ATP5F1A, ATP5F1B, ATP5F1C, ATP5F1E, ATP5IF1, ATP5MC3, ATP5MF, ATP5MG, ATP5MJ, ATP5PB, ATP5PD, ATP5PF, ATP5PO, ATP6AP1, ATP6AP2, ATP6V0C, ATP6V1A, ATP6V1C1, ATP6V1D, ATP6V1E1, ATP6V1F, ATP6V1G2, ATP6V1H, ATP8A2, ATR, ATRN, ATRX, ATXN1, ATXN10, AUH, AXL, AZIN1, B2M, B3GALT2, B4GALNT1, B4GALT6, BABAM2, BAG5, BAG6, BBLN, BCAN, BCAP29, BCAS2, BCL11A, BCL11B, BCL7B, BECN1, BET1, BEX1, BEX3, BHLHE40, BLZF1, BNIP3, BNIP3L, BRINP1, BSCL2, BSG, BSN, BTN2A1, C11orf58, C17orf75, C1orf21, C6orf120, CA11, CAB39, CABP1, CACNB2, CACNG3, CACYBP, CALM1, CALM3, CAMK1G, CAMK2A, CAMKK2, CAND1, CAP1, CAP2, CAPNS1, CASD1, CCDC6, CCDC92, CCK, CCNA1, CCND2, CCNG2, CCNH, CCNL1, CCPG1, CCT2, CCT3, CCT4, CCT5, CCZ1, CD200, CD59, CDC27, CDC40, CDC42, CDC5L, CDH10, CDH11, CDH18, CDH8, CDK14, CDK16, CDK17, CDK5, CDK5R1, CDK7, CDKN2D, CDO1, CDS2, CEP15, CEPT1, CHCHD2, CHGA, CHL1, CHMP2A, CHN1, CHP1, CHRDL1, CISD1, CKB, CKMT1B, CKS2, CLDN10, CLIC2, CLIP1, CLIP3, CLTC, CNKSR2, CNNM1, CNOT7, CNPY2, CNR1, CNTNAP2, COA3, COL4A1, COL5A2, COMMD3, COPA, COPS4, COPS5, COPS7A, COPS8, COX11, COX4I1, COX5A, COX5B, COX6A1, COX6B1, COX6C, COX7A2, COX7A2L, COX7B, COX7C, COX8A, COXFA4, CPNE6, CPSF6, CRH, CRIM1, CRMP1, CRNKL1, CRYM, CRYZ, CS, CSE1L, CSNK1G3, CSNK2A1, CSPG5, CTNNA2, CUL1, CUL2, CUTA, CXCL14, CYC1, CYCS, CYP26B1, DARS1, DCAF6, DCTN2, DCTN6, DDN, DDOST, DDT, DDX1, DDX47, DDX5, DEAF1, DEGS1, DENND4A, DGKB, DGUOK, DHCR7, DIMT1, DIO2, DIPK1A, DIRAS2, DIRAS3, DLAT, DLD, DLG2, DLGAP1, DLGAP2, DMD, DMTN, DMXL2, DNAJA1, DNAJB9, DNAJC12, DNAJC6, DNAJC8, DNM1L, DOCK3, DRAP1, DSC2, DUSP5, DUSP6, DYNC1H1, DYNC1I1, DYNC1I2, DYNC1LI1, DYNC2LI1, DYNLL1, DYNLRB1, DYNLT3, DZIP1, EBP, ECH1, ECT2, EDN3, EEF1E1, EFNB2, EID1, EIF1B, EIF2AK1, EIF2B1, EIF2B3, EIF2S1, EIF3D, EIF3K, EIF5, EIF6, ELAVL4, ELMO1, ELMO2, ELOVL2, ELOVL4, ENC1, ENO2, ENOPH1, ENSA, ENTPD3, ENY2, EPCAM, EPHA4, EPHA7, EPHB2, EPS15, ERGIC2, ESD, ETFA, ETS2, EXOC1, F8, F8A1, FABP3, FABP7, FAIM2, FAM162A, FAM216A, FAM32A, FARS2, FBXL2, FBXO21, FBXO3, FBXW7, FCER1G, FCGR1A, FECH, FERMT2, FGF13, FGFR3, FH, FHIT, FHL1, FIBP, FKBP1B, FKBP3, FLRT2, FN1, FOXG1, FSD1, FUCA1, FXYD6, FXYD7, G3BP2, GAA, GABBR1, GABBR2, GABRA2, GABRB3, GAD1, GAD2, GADD45GIP1, GALC, GAP43, GAPDH, GASK1B, GCH1, GET1, GET3, GGCX, GHITM, GLO1, GLOD4, GLRB, GLRX, GLS, GLT8D1, GLUD1, GLUL, GMPR2, GNA14, GNAL, GNAO1, GNAS, GNB1, GNG3, GOLGA8A, GOLT1B, GORASP2, GOT1, GOT2, GPAA1, GPC5, GPI, GPM6A, GPR22, GRIA1, GRIA2, GRIA3, GRIN2A, GRPEL1, GSPT2, GSTA4, GSTM3, GSTO1, GTF2A2, GUCY1B1, GUK1, H2AZ2, HADH, HBA1, HBB, HCCS, HERC1, HERC2, HEXB, HEY1, HIGD1A, HINT1, HLA-B, HLA-G, HLTF, HMG20A, HMGN4, HNRNPC, HNRNPD, HNRNPDL, HNRNPK, HNRNPR, HOPX, HPCA, HPCAL4, HPRT1, HS3ST2, HSD17B12, HSF2, HSP90AA1, HSP90AB1, HSPA13, HSPA14, HSPA4L, HSPA5, HSPA8, HSPA9, HSPD1, HSPE1, HSPH1, HTR1E, HTR2A, HTRA2, HYOU1, IARS1, IDH3B, IDS, IFIT1, IFNGR2, IFRD1, IFT25, IGF1, ILF3, IMP4, INA, IPO5, IPO7, ISCU, ITGB1BP1, ITM2B, ITPKA, ITPR1, ITSN2, JAK2, JPH3, KALRN, KATNB1, KCNAB1, KCNAB2, KCND2, KCNF1, KCNIP1, KCNJ3, KCNK1, KCNN2, KCNQ2, KDELR2, KHDRBS1, KIDINS220, KIF1B, KIF2A, KIF3C, KIF5C, KIFAP3, KIFBP, KIT, KL, KLC1, KPNA2, KPNA3, KPNB1, L1CAM, LAMTOR2, LAMTOR3, LAMTOR5, LANCL1, LAPTM4B, LARGE1, LDB2, LDHA, LDOC1, LETMD1, LGALS8, LHX2, LMO4, LRP12, LRP1B, LRP8, LRPPRC, LRRC8B, LRRN3, LSM3, LSM4, LSM5, LTN1, LXN, LZTS1, MACROH2A1, MAGED1, MAGEL2, MAN1A1, MAOA, MAP1A, MAP2K1, MAP2K4, MAP4K3, MAPK1, MAPK14, MAPK8IP1, MAPK9, MAPRE3, MATK, MATR3, MCCC1, MCCC2, MCM4, MCTS1, MDH1, MDH2, ME1, ME3, MECR, MED17, MED6, MEF2A, MEF2C, MEMO1, MET, METAP1, METTL5, MFF, MFN1, MGA, MGLL, MGST3, MICU1, MKKS, MLF2, MLLT11, MMD, MNDA, MOAP1, MOB4, MOCS2, MOXD1, MPP1, MPPED1, MPV17, MRPL13, MRPL15, MRPL16, MRPL18, MRPL19, MRPL20, MRPL22, MRPL3, MRPL57, MRPS10, MRPS15, MRPS28, MSH2, MTCH2, MTERF3, MTF2, MTHFD1, MTMR1, MTMR4, MTMR9, MTX2, MXD1, MYL12A, MYL12B, MYT1L, NAA35, NAE1, NAP1L2, NARS1, NCAN, NCBP2, NDEL1, NDFIP1, NDRG4, NDUFA10, NDUFA2, NDUFA3, NDUFA5, NDUFA7, NDUFA8, NDUFAB1, NDUFB1, NDUFB11, NDUFB2, NDUFB3, NDUFB4, NDUFB5, NDUFB8, NDUFC2, NDUFS2, NDUFS3, NDUFS4, NDUFV2, NECAP1, NEDD8, NEFH, NEFL, NEFM, NELL1, NELL2, NETO2, NEUROD1, NEUROD6, NF2, NFU1, NFYC, NIF3L1, NIPSNAP1, NIPSNAP2, NIT2, NME1, NME2, NMNAT2, NNAT, NNT, NOLC1, NOS1AP, NPAS2, NPEPPS, NPTN, NPY, NQO1, NR2C1, NREP, NRGN, NRIP1, NRN1, NRSN2, NRXN1, NSFL1C, NT5E, NUDT11, NUFIP1, NUMB, NUP153, OAT, OAZ2, OGA, OGT, OLFM1, OMG, OPA1, ORC3, ORC5, OSBPL10, OXCT1, OXR1, P4HA1, PAFAH1B1, PAIP1, PAK3, PAK6, PALM2AKAP2, PAM, PANK4, PANX1, PAPSS1, PARP1, PCCA, PCCB, PCDH11X, PCDH7, PCDHA9, PCLO, PCMT1, PCNA, PCNT, PCP4, PCSK1, PCSK2, PDCD2, PDCD5, PDE2A, PDE4B, PDE4D, PDE4DIP, PDHA1, PDHB, PDHX, PDIA6, PDS5B, PEG10, PEG3, PENK, PEX1, PEX11B, PEX19, PEX3, PEX7, PFDN1, PFDN2, PFDN4, PFKM, PFN2, PGAM1, PGK1, PGM1, PGRMC1, PGS1, PHTF1, PI4KA, PIAS1, PIGK, PIGP, PIK3R4, PINK1, PIP5K1B, PIP5K1C, PITPNA, PITPNB, PITRM1, PJA1, PKNOX2, PLCB1, PLCL2, PLK2, PMPCB, PNMA2, PNN, POLR2B, POLR2G, POLR2K, PON2, POP7, PPA1, PPIA, PPID, PPP1R11, PPP1R12A, PPP1R2, PPP1R7, PPP2CA, PPP2R2B, PPP2R5C, PPP2R5E, PPP3CA, PPP3CB, PPP3R1, PPT1, PRAF2, PRDX2, PRDX3, PRDX4, PREP, PREPL, PRKAR1A, PRKAR1B, PRKAR2B, PRKCB, PRKCI, PRMT1, PRPF19, PRPS1, PSAT1, PSD3, PSMA1, PSMA5, PSMA7, PSMB2, PSMB3, PSMB4, PSMB5, PSMB6, PSMC2, PSMC6, PSMD1, PSMD10, PSMD11, PSMD12, PSMD14, PSMD6, PSME3, PSMG1, PSMG2, PSPC1, PTDSS1, PTEN, PTGER4, PTGES2, PTGES3, PTH2R, PTK2B, PTN, PTPRE, PTPRN2, PTPRR, PTPRT, PTRH2, PTS, PTX3, PUM2, QPCT, R3HDM1, RAB11A, RAB2A, RAB3A, RAB6A, RAB7A, RABEPK, RAD23B, RAD51C, RALB, RANBP2, RANBP9, RAP1GDS1, RAPGEF4, RAPGEFL1, RASA4, RASAL1, RB1CC1, RBBP7, RBMX, RBX1, RCAN2, RCHY1, RCN2, RCOR1, RDH11, RECQL, REEP2, REEP5, RFC5, RFX5, RGS14, RGS2, RGS20, RGS4, RGS7, RHEB, RIDA, RIMS2, RIPOR2, RIT2, RNASET2, RNF11, RNF14, RNF38, RNF5, RNF6, RNMT, ROBO1, ROCK2, RPE, RPL14, RPL15, RPL31, RPL35A, RPL38, RPL6, RPN2, RPP30, RPRM, RPS21, RPS26, RRAGA, RSU1, RTL8A, RTL8C, RTN1, RTN2, RTN3, RTN4, RUNDC3A, RUNX1T1, RUSC1, RXYLT1, S1PR1, SACS, SAMM50, SAP18, SAT1, SC5D, SCAMP1, SCAPER, SCCPDH, SCFD1, SCG3, SCG5, SCHIP1, SCN1A, SCN2A, SCN3A, SCN3B, SCP2, SCRG1, SDHA, SDHB, SDHD, SEC13, SEC23B, SEC23IP, SEC31A, SEC61A2, SEM1, SERGEF, SERINC3, SERPINI1, SEZ6L, SFPQ, SH3BGRL, SH3GLB2, SH3YL1, SHANK1, SHANK2, SHC3, SIRT3, SKAP2, SKIC8, SLC12A5, SLC1A1, SLC1A4, SLC25A11, SLC25A12, SLC25A14, SLC25A3, SLC25A32, SLC25A5, SLC25A6, SLC30A9, SLC35A1, SLC35B1, SLC4A3, SLC6A1, SLC9A6, SLCO1C1, SLIT2, SMAP1, SMARCA2, SMYD2, SNAP25, SNAPC5, SNCA, SNCG, SNN, SNRK, SNRNP27, SNRPA1, SNRPD2, SNRPN, SNTG1, SNU13, SNX10, SNX3, SNX4, SOCS2, SON, SORBS2, SORCS3, SPCS1, SPG21, SPINT2, SRD5A1, SRP19, SRP54, SRP72, SRPK2, SRPRA, SRSF2, SRSF3, SRSF5, SSB, SSBP1, SSR1, SST, ST6GALNAC5, STAM, STAMBP, STAT1, STK24, STMN2, STMN3, STOML1, STS, STX1A, STXBP1, STXBP5L, SUB1, SUCLA2, SULT4A1, SUMO1, SUMO2, SUPT4H1, SUPT7L, SV2A, SV2B, SYN1, SYN2, SYNCRIP, SYNGR1, SYNGR3, SYNJ1, SYT1, SYT5, TAC1, TACC2, TACO1, TAF9, TAGLN3, TARBP1, TASP1, TBCA, TBK1, TBPL1, TCEAL1, TCEAL2, TCERG1, TDP2, TENM1, TERF2IP, TFDP1, TFRC, THOC5, THY1, THYN1, TIGAR, TIMM17A, TIMM23, TLE5, TLK1, TM2D1, TM2D3, TM6SF1, TMBIM6, TMED2, TMEFF1, TMEM126B, TMEM147, TMEM14A, TMEM208, TMEM50A, TMOD1, TMSB10, TNFRSF21, TOMM20, TOMM70, TOP1, TOR1A, TOX, TOX3, TPBG, TPD52L1, TPGS2, TPI1, TRIB1, TRIM32, TRIM36, TRIM37, TRMT11, TRO, TRPC1, TRRAP, TSG101, TSNAX, TSPAN13, TSPAN3, TSPAN7, TSPOAP1, TSPYL1, TTC1, TTC3, TUBB2A, TUBB4B, TUBG2, TUFM, TXN, TXNDC9, UAP1, UBA3, UBC, UBE2A, UBE2B, UBE2D3, UBE2E3, UBE2G1, UBE2M, UBE2N, UBE2V1, UBL3, UBL5, UBP1, UBXN4, UCHL1, UCHL3, UGGT2, UGP2, ULK2, UQCC1, UQCR10, UQCR11, UQCRC1, UQCRC2, UQCRH, UQCRQ, UROS, USE1, USO1, USP10, USP14, USP15, USP25, USP33, USP6, USP9X, USP9Y, UTP18, UTP25, UXS1, VAMP1, VAMP2, VAMP7, VARS1, VBP1, VCP, VDAC1, VDAC3, VEGFA, VIP, VLDLR, VMP1, VPS33B, VPS41, VSNL1, VWF, WASF1, WASHC3, WBP11, WBP4, WDHD1, WDR12, WDR6, WDR7, WFDC1, WIF1, XK, XPO7, YIPF3, YME1L1, YPEL5, YWHAB, YWHAH, YWHAZ, ZC3H15, ZFR, ZMAT3, ZMYM4, ZNF142, ZNF184, ZNF207, ZNF706, ZNF75D, ZNHIT3, ZW10
Column: mmc2.xlsx-eTable_14_Gene_sets-BLALOCK_ALZHEIMERS_DISEASE_DN

Genes (1384): AASDHPPT, ABCB6, ABCC1, ABCC4, ABCD3, ABCE1, ABCF2, ABI1, ABL1, ACAA2, ACAD8, ACADM, ACAT1, ACBD3, ACLY, ACO1, ACO2, ACOT2, ACOT7, ACOT9, ACP1, ACSL1, ACSL4, ACSL5, ACSM3, ACTL6A, ACTR1A, ACTR2, ACTR3, ACVR1, ACY1, ACYP1, ADAM8, ADCY7, ADGRG1, ADH5, ADK, ADORA2B, ADPRM, ADSS2, AGL, AGPAT1, AGPS, AHCYL1, AHR, AIFM1, AIMP1, AIMP2, AK2, AKAP1, AKAP17A, AKAP8L, AKR1C3, AKT1, ALAD, ALAS1, ALDH18A1, ALDH1A1, ALDH4A1, ALDH5A1, ALDH6A1, ALDH9A1, ALG3, ALG5, ALKBH1, AMD1, AMMECR1, AMPD3, ANAPC1, ANAPC10, ANAPC5, ANGPT2, ANP32A, ANXA1, ANXA4, ANXA7, AP2M1, AP3B1, APBA2, APEH, API5, AQP3, ARAF, ARCN1, ARF1, ARF3, ARF4, ARFGAP2, ARFIP1, ARHGEF3, ARID4B, ARIH2, ARL1, ARL2BP, ARL5A, ARL6IP5, ARPC1A, ARPC3, ARPP19, ARRB1, ASAP2, ASH2L, ASL, ASMTL, ATF2, ATG12, ATIC, ATP1A1, ATP2A2, ATP2C1, ATP5F1B, ATP5IF1, ATP5MC3, ATP5MF, ATP5PF, ATP5PO, ATP6AP2, ATP6V0E1, ATP6V1A, ATP6V1B2, ATP6V1E1, ATP7A, ATP7B, ATRX, ATXN1, ATXN10, AUP1, AZIN1, B3GALNT1, B3GNT2, BAG4, BAZ1A, BCAP29, BCAT1, BCKDHB, BCL2L1, BECN1, BEX3, BID, BIRC2, BLMH, BLVRB, BMAL2, BMI1, BNIP2, BNIP3, BNIP3L, BRCA1, BRD1, BRD7, BRD8, BSG, BTBD1, BTBD2, BTK, BUB3, BUD23, C11orf58, C1D, C1QBP, C4A, CAB39, CACYBP, CAD, CALM1, CALU, CAMLG, CANX, CAPN15, CAPN7, CAPNS1, CAPRIN1, CAPZA2, CAPZB, CASP10, CASP3, CASP6, CASP8, CAST, CBFB, CBX1, CBX3, CCDC6, CCNG1, CCNH, CCNI, CCT2, CCT3, CCT6A, CCT8, CD2AP, CD36, CD46, CD47, CD55, CD59, CD63, CD7, CD82, CD84, CDC123, CDC16, CDC23, CDC27, CDC37, CDC42BPA, CDC42EP3, CDC5L, CDC7, CDH1, CDK2, CDK2AP1, CDK7, CDK8, CDYL, CENPS, CEP70, CERS2, CETN2, CETN3, CFDP1, CFH, CFLAR, CGGBP1, CHD1L, CHERP, CHIC2, CHP1, CHPT1, CHST2, CISH, CITED2, CKB, CLC, CLDND1, CLEC2B, CLIC2, CLIC4, CLNS1A, CLPTM1, CLPX, CMAS, CMPK1, CNBP, CNIH1, CNOT7, CNOT8, CNPY2, COIL, COMT, COPA, COPB2, COPS2, COPS3, COPS4, COPS5, COPS8, CORO1C, COX15, CPD, CPNE3, CPOX, CPSF1, CPSF6, CPVL, CRADD, CRBN, CREG1, CRIP1, CRKL, CRY1, CSDE1, CSF1, CSF2RB, CSNK1A1, CSNK1D, CSNK1G3, CSNK2A1, CTCF, CTH, CTNNA1, CTNNBL1, CTNND1, CTPS2, CUL4A, CUL4B, CUL5, CYC1, CYCS, CYP51A1, CYTH2, CYTL1, DAD1, DAG1, DAPK1, DARS1, DAZAP1, DBF4, DCTD, DCTN4, DCTN6, DCUN1D1, DDB1, DDI2, DDX1, DDX10, DDX11, DDX21, DDX23, DDX41, DEAF1, DECR1, DEGS1, DEK, DFFB, DGCR2, DGUOK, DHCR24, DHRS9, DHX15, DHX9, DKC1, DLC1, DLD, DNAJA2, DNAJA3, DNAJB6, DNAJC12, DNAJC7, DNM1L, DNM2, DNMT3B, DPAGT1, DPM1, DPP3, DR1, DRAP1, DRG1, DRG2, DSTN, DUSP11, DUSP12, DUT, DYNC1LI1, DYRK1A, EBAG9, ECD, ECHS1, ECI2, EHD1, EID1, EIF1AX, EIF1B, EIF2AK1, EIF2B1, EIF2D, EIF2S2, EIF3A, EIF3B, EIF3C, EIF3I, EIF3J, EIF3M, EIF4B, EIF4E, EIF4E2, EIF4ENIF1, EIF4G1, EIF4G2, EIF4H, EIF5, ELAVL1, ELF4, ELOC, ELOVL5, ELP1, EMP3, ENOPH1, ENOSF1, ENPP2, ENSA, ENTR1, EPB41, EPOR, EPS15, ERBIN, ERCC8, ERG28, ERGIC3, ETF1, ETFA, ETFDH, ETNK1, ETS2, EXOC5, F11R, F2R, F2RL1, FADS1, FADS2, FAM117A, FAM8A1, FANCF, FARS2, FAS, FASN, FASTKD4, FBXO7, FBXW2, FCGR2A, FDFT1, FDPS, FECH, FEM1B, FEZ2, FH, FHL2, FKBP1B, FKBP3, FKBP4, FKBP5, FLII, FLNA, FLOT2, FNTA, FOXK2, FOXN3, FOXO3, FRG1, FSCN1, FXN, FZD7, G3BP1, G3BP2, GALC, GALNT1, GALNT2, GAR1, GART, GAS2, GATA1, GATA2, GATD3, GBE1, GCDH, GCKR, GCLC, GCLM, GCSH, GDE1, GDF11, GDI2, GEMIN2, GEMIN4, GET1, GET3, GFI1B, GGH, GHITM, GLE1, GLO1, GLT8D1, GLUD1, GM2A, GMCL1, GMDS, GMFB, GMNN, GMPR, GMPR2, GNAI3, GNAQ, GNB2, GNL2, GNL3, GNS, GOLPH3, GOSR2, GOT2, GRB10, GRSF1, GSPT1, GSR, GSS, GTF2A2, GTF2B, GTF2F1, GTF2H1, GTF2H4, GTF2I, GTF3C3, GTPBP4, GUCY1B1, H2AZ2, HACD1, HADHA, HADHB, HAT1, HBB, HBD, HBG1, HBP1, HBQ1, HBS1L, HDAC1, HDAC2, HDAC3, HDAC6, HDAC7, HDC, HEBP1, HEBP2, HIBCH, HIRA, HK1, HK2, HLTF, HMBS, HMG20A, HMG20B, HMGB1, HMGB3, HMGCR, HMGCS1, HMGN4, HNRNPA0, HNRNPAB, HNRNPC, HNRNPF, HNRNPH2, HNRNPK, HNRNPR, HOXA9, HP1BP3, HPGDS, HPRT1, HS2ST1, HSD17B12, HSD17B4, HSP90AB1, HSPA13, HSPA9, HSPG2, HSPH1, HTATSF1, HTRA2, ICAM4, ICMT, IDE, IDH3B, IFITM1, IFITM2, IFRD1, IKZF1, IL1B, IL1RAP, IL7, ILF2, ILF3, ILK, IMMT, IMPA1, ING2, INPP1, INPP4B, INTS6, IPO5, IPO7, IQGAP2, ISCA1, ISYNA1, ITGA2B, ITGA4, ITGAE, ITGB1BP1, ITM2A, ITPA, ITPR2, ITPRID2, IVD, KARS1, KATNA1, KCMF1, KCNH2, KCNK5, KCNN4, KCTD3, KDM3B, KDM5B, KDSR, KEAP1, KEL, KHDRBS1, KHSRP, KIF22, KIF2A, KIFAP3, KLF1, KLHDC2, KLHL12, KLRG1, KPNA3, KPNA4, KPNB1, KRAS, KTN1, KYNU, LAMTOR3, LANCL1, LAPTM4B, LARP1, LAT, LBR, LCP2, LDB1, LDHB, LEPR, LEPROT, LIN7C, LMAN1, LMNA, LMO2, LMO4, LPCAT3, LRRFIP2, LSM1, LSM4, LSM5, LSM8, LSS, LUC7L3, LXN, LY6E, LYN, LYPLA1, MAD2L1, MAEA, MAGEF1, MAGOH, MAN2A1, MAN2A2, MAP1LC3B, MAP2K1, MAP2K2, MAP3K5, MAP4K4, MAP7, MAPK1, MAPRE2, MARCKS, MARCKSL1, MARK3, MAT2B, MATK, MATN2, MATR3, MBD4, MBNL2, MCCC2, MCM3, MDH1, MDH2, MED12, MED13, MED17, MED21, MED4, MED6, MEIS1, MEN1, MEST, METAP2, MFAP1, MFNG, MGAT4B, MGST2, MICU1, MICU2, MIF, MINPP1, MIPEP, MIS18A, MKRN1, MLF2, MLH1, MLLT10, MLLT3, MLST8, MMS19, MMUT, MORF4L1, MORF4L2, MPDU1, MPP1, MPST, MPV17, MRE11, MRM2, MRPL3, MRPL49, MRPL58, MRPS15, MRPS30, MRPS31, MRPS35, MSH2, MSH6, MSMO1, MSN, MTA1, MTCH2, MTHFD1, MTHFD2, MTIF2, MTMR2, MTR, MTX2, MXI1, MYC, MYCBP, MYL4, NAMPT, NAP1L4, NAPA, NARF, NBAS, NBN, NBR1, NCBP1, NCBP2, NCF4, NCK1, NCOA1, NCOR1, NDEL1, NDFIP1, NDUFA5, NDUFA8, NDUFAB1, NDUFB5, NDUFB6, NDUFC2, NDUFS4, NDUFV2, NELFA, NEMF, NET1, NFATC1, NFATC3, NFE2, NFE2L2, NFKB1, NFYB, NGRN, NIF3L1, NIPSNAP1, NIPSNAP2, NIT2, NLK, NMD3, NME1, NME7, NMI, NMT1, NMT2, NNT, NOLC1, NOMO1, NPAT, NPEPPS, NPM3, NPRL3, NPTN, NQO2, NSMAF, NT5C, NUDC, NUDT21, NUDT3, NUDT4, NUDT6, NUP107, NUP153, NUP50, NUP54, NUP98, OAT, OAZ2, ODC1, OGDH, ORC2, ORC4, ORC5, OXCT1, OXSR1, P2RX5, P4HA1, PABPN1, PACSIN2, PAICS, PAIP1, PAPSS1, PARP1, PARVB, PBX3, PCBD1, PCCA, PCCB, PCK2, PCM1, PCMT1, PCNP, PCTP, PCYT2, PDAP1, PDCD10, PDCD2, PDCD4, PDCD6, PDCD6IP, PDF, PDGFC, PDHA1, PDHB, PDHX, PDLIM5, PEBP1, PEF1, PEX1, PEX2, PEX6, PFDN4, PFKM, PFKP, PFN1, PGAP6, PGD, PGK1, PGRMC1, PGRMC2, PHB2, PHC1, PHF20, PHKB, PHYH, PICALM, PIGC, PIGN, PIK3C3, PIK3CB, PILRB, PIM1, PIP5K1B, PISD, PITPNA, PITPNB, PKIG, PKP4, PLA2G12A, PLAA, PLIN2, PLOD2, PLP2, PLSCR1, PLTP, PLXNC1, PMP22, PMPCB, PMS1, PNMA1, PNN, PNO1, PNP, POGLUT1, POLD2, POLE2, POLE3, POLR1C, POLR1D, POLR2B, POLR2C, POLR2E, POLR2K, POLRMT, PPA2, PPAT, PPID, PPIE, PPIH, PPM1A, PPM1B, PPM1D, PPOX, PPP1CC, PPP1R12A, PPP1R7, PPP1R8, PPP2CA, PPP2CB, PPP2R1A, PPP2R1B, PPP2R5A, PPP2R5C, PPP2R5E, PPP3CA, PPP4R1, PPP6C, PPT2, PRDX3, PRDX4, PRDX6, PRKAB1, PRKACB, PRKAG1, PRKAR1A, PRKAR2B, PRKCQ, PRKD3, PRKDC, PRKRA, PRMT1, PRMT5, PRPF19, PRPS1, PRPSAP2, PRR13, PSIP1, PSMA1, PSMA2, PSMA3, PSMA4, PSMA7, PSMB1, PSMB2, PSMB5, PSMC1, PSMC3, PSMC6, PSMD1, PSMD10, PSMD12, PSMD2, PSMD3, PSMD7, PSMD8, PSMF1, PSMG1, PSMG2, PSTPIP2, PTBP1, PTBP3, PTGES3, PTGS1, PTOV1, PTP4A2, PTPN12, PTPN13, PTPN22, PTPN6, PTPN7, PTPRA, PTPRC, PTX3, PUM1, PUM2, PUS1, PWP1, PWP2, PYROXD1, QDPR, QPCT, QTRT1, R3HDM4, RAB11A, RAB31, RAB38, RAB4A, RAB6A, RAB9A, RAC1, RAC2, RAD1, RAD17, RAD21, RAD23B, RAD50, RALA, RALB, RALBP1, RANBP1, RANBP2, RANBP9, RANGAP1, RAP1A, RAP1GDS1, RAP2B, RAP2C, RAPGEF2, RASA1, RASSF1, RBBP4, RBBP7, RBBP8, RBM14, RBM26, RBM3, RBM39, RBM5, RBM7, RBMS1, RBPJ, RCC1, RCL1, RER1, REST, RFC3, RFC4, RGS10, RHAG, RHOG, RHOH, RIDA, RIPOR2, RNASEH1, RNF130, RNF14, RNF5, RNF6, RNFT1, RO60, RP2, RPA1, RPA2, RPL31, RPN2, RPS27L, RPS6KA3, RPS6KC1, RRAGA, RRAS2, RREB1, RRN3, RSL24D1, RSU1, RTCA, RTCB, RTN3, RTN4, RUVBL1, RYK, S100A10, S100A6, SAMSN1, SART3, SAV1, SAXO6, SCAF11, SCARB2, SCD, SCFD1, SCP2, SDCBP, SDF4, SDHD, SEC11A, SEC23IP, SEC24B, SEC31A, SEC63, SELENOW, SELPLG, SEMA4D, SEPHS1, SEPHS2, SERINC3, SERPINE2, SF3A1, SF3A3, SF3B3, SF3B4, SGPP1, SH3BGRL, SH3GLB2, SHMT1, SHMT2, SIAH2, SIGMAR1, SINHCAF, SIRT1, SKIC8, SKP1, SLA, SLBP, SLC12A6, SLC16A1, SLC18A2, SLC1A5, SLC25A11, SLC25A15, SLC25A32, SLC27A2, SLC29A1, SLC2A1, SLC2A10, SLC30A9, SLC38A2, SLC39A8, SLC43A1, SLC5A3, SLC7A5, SLC9A6, SLCO4A1, SMAD2, SMAD4, SMARCA2, SMARCA5, SMARCC1, SMARCC2, SMC2, SMC3, SMC4, SMNDC1, SMS, SNAP23, SNCA, SNRPB2, SNRPD1, SNRPD3, SNRPG, SNRPN, SNU13, SNW1, SNX1, SNX3, SNX4, SNX5, SOCS2, SOD1, SOD2, SORD, SOS2, SPAG7, SPINT2, SPOP, SPTA1, SPTBN2, SPTLC1, SQLE, SQSTM1, SRD5A1, SREBF1, SREBF2, SRI, SRP19, SRP54, SRP72, SRPK1, SRPK2, SRRM1, SRSF1, SRSF10, SRSF2, SRSF3, SRSF4, SRSF5, SRSF9, SS18, SSB, SSBP1, SSR1, ST13, STAG2, STAM, STAP1, STAR, STAT3, STAT4, STAT5A, STAT5B, STAU1, STAU2, STK11, STK24, STK25, STOML2, STRAP, STXBP3, SUB1, SUCLA2, SUCLG1, SULT1A1, SULT1A2, SUMO1, SUOX, SUPT16H, SUPT20H, TADA3, TAF2, TAF6, TAF6L, TAF7, TAF9, TAGLN2, TAL1, TARDBP, TARS1, TAX1BP1, TBCB, TBCE, TBK1, TBL1X, TBPL1, TBXAS1, TCEA1, TCEAL9, TCERG1, TCF12, TCP1, TDG, TEK, TERF1, TERF2IP, TFCP2, TFDP1, TFDP2, TFG, TFR2, TFRC, TGFB1, TGM2, THAP12, TIA1, TIE1, TIMM10B, TIMM17A, TIMM23, TIMP1, TLK1, TM2D1, TM9SF1, TM9SF2, TM9SF3, TMBIM1, TMED2, TMED3, TMEM165, TMEM50A, TMEM59, TMOD3, TMX1, TNFAIP1, TNFAIP8, TNPO3, TOMM20, TOMM22, TOP1, TOPBP1, TOPORS, TP53BP2, TP53I3, TPI1, TPM1, TRA2A, TRAK2, TRAPPC3, TRIM13, TRIM16, TRIP12, TSC2, TSC22D1, TSG101, TSNAX, TSPAN4, TST, TTC33, TTF2, TUBGCP3, TUBGCP4, TWSG1, TXN, TXN2, TXNDC9, TXNL1, TXNRD1, U2AF2, UBA2, UBAC1, UBAP2, UBE2B, UBE2D2, UBE2D3, UBE2E1, UBE2E3, UBE2G1, UBE2G2, UBE2K, UBE2M, UBE2N, UBE2V2, UBE4A, UBE4B, UBP1, UBQLN2, UBTF, UBXN8, UCHL5, UGGT1, UGP2, UPF1, UPF3A, UPF3B, UQCRC1, URI1, UROD, UROS, USP1, USP11, USP14, USP21, USP22, USP9X, UTP25, UTP3, VAMP7, VAPA, VARS1, VAV3, VBP1, VCL, VDAC3, VPS26A, VPS26C, VPS33B, VPS41, VPS4B, VPS72, VRK2, VTI1B, WBP11, WDR1, WDR11, WDR13, WDR3, WDR44, WIPF1, WRN, WSB2, WT1, XK, XPC, XPNPEP1, XPO1, XPOT, XRCC5, YARS1, YEATS4, YES1, YKT6, YME1L1, YTHDC1, YTHDF2, YWHAZ, YY1, ZEB2, ZFAND6, ZFP36L1, ZFR, ZKSCAN7, ZMPSTE24, ZMYND11, ZMYND8, ZNF134, ZNF146, ZNF207, ZNF217, ZNF22, ZNF24, ZNF267, ZNF277, ZNF281, ZNF302, ZNF410, ZPR1, ZSCAN9
Column: mmc2.xlsx-eTable_14_Gene_sets-DIAZ_CHRONIC_MYELOGENOUS_LEUKEMIA_UP

Genes (479): AASDHPPT, ABCC5, ABCE1, ACADM, ACADSB, ACBD3, ACSL3, ACTL6A, ACTR2, ACTR3, ACYP1, ADCY3, ADCY7, ADCY9, ADH5, ADRB2, AFAP1, AFF1, AFG3L2, AGL, AGPS, AKAP10, AKAP11, ANP32A, ANXA7, ARFGEF1, ARHGAP8, ARHGEF4, ARHGEF7, ARL6IP5, ASH2L, ATP1B3, ATP2A2, ATP2C1, ATP5F1B, ATP6V1A, ATR, ATRX, ATXN2, AUH, AZIN1, B4GALT2, BAIAP2, BCAR3, BCAT2, BCL6, BET1, BHLHE40, BIRC2, BIRC3, BLMH, BMI1, BNIP3L, BPTF, BRD8, BUB3, C1D, CAMKK2, CAP2, CBX1, CBX3, CCDC6, CCND2, CCNG2, CD2AP, CD44, CD46, CD58, CDC123, CDC23, CDC7, CDK14, CDK2, CDKN1B, CEBPD, CELSR2, CETN3, CLIP1, CLTC, CNN3, CNOT2, CNOT4, CNTN1, COG5, COL16A1, COPB1, COPS2, CPD, CPNE3, CPOX, CPSF4, CRADD, CREB1, CRIM1, CSE1L, CSNK1A1, CTBP1, CTCF, CTNNA1, CTNNAL1, CUL1, CUX1, CXADR, CYB5B, CYP51A1, DCAF8, DDX17, DDX3Y, DDX42, DEK, DHRS3, DHX15, DHX9, DKC1, DKK1, DLD, DLG5, DNAJA1, DNMT1, DOP1B, DUSP4, DUSP5, DUT, DYRK2, EBAG9, EEF1E1, EFEMP1, EID1, EIF3J, EIF4H, ELAC2, ELOVL5, ELP1, ENOSF1, ENTPD4, ENTPD6, EPRS1, EPS15, ERCC5, ERH, EXTL3, FASN, FAT1, FAT2, FDFT1, FEN1, FEZ1, FH, FKBP5, FLRT2, FMR1, FNTB, FOS, FOXO3, FPGT, FZD6, G3BP1, G3BP2, GAPDH, GAS2L1, GBE1, GCAT, GCSH, GMFB, GNAQ, GNE, GNPAT, GOLGA4, GOLGA8A, GOSR1, GOT1, GRSF1, GSDME, GSK3A, GSK3B, GTF2F2, GTF3C2, H1-0, H2AZ2, H4C3, HES1, HNRNPA0, HNRNPD, HNRNPDL, HNRNPR, HOXA9, HPS5, HSPA4L, HSPD1, HSPE1, ID1, IFI44, IFI44L, IFIT1, IFNGR2, IFT25, IGF2BP3, IGSF3, IL10RB, IMPA1, IPO5, IPO7, IRS1, ITGB5, ITSN1, ITSN2, JAG2, KAT6A, KATNB1, KDM5A, KHSRP, KIF2A, KIFAP3, KLF7, KLF9, KRAS, KTN1, LAMP2, LAMP3, LBR, LPCAT3, LUC7L3, LYST, MACF1, MAD2L1, MALT1, MAN2A1, MAOA, MAP3K5, MAP4, MAPKAPK5, MARK3, MBD2, MBD4, MBNL1, MCL1, MCM3AP, MCM6, MDH1, ME2, MECP2, MED7, MIA2, MICB, MKRN1, MMS19, MPHOSPH6, MRPL3, MSMO1, MT1H, MTF2, MTHFD1, MTMR3, MTMR4, MYO10, MYO5A, NAE1, NBN, NCOA3, NDUFS1, NIPSNAP2, NME6, NMI, NMT2, NOL7, NOLC1, NPEPPS, NPTN, NRG1, OGT, PAFAH1B1, PAICS, PAK1, PARP1, PAWR, PCDH7, PCF11, PCGF3, PCMT1, PEX11B, PEX3, PEX6, PFDN4, PFKM, PGRMC2, PHB1, PICALM, PIK3R3, PIP4K2B, PKD2, PLSCR1, POLR2B, PPIG, PPP1R3C, PPP2R5E, PRH1, PRKAR1A, PRKCI, PRKDC, PRP4K, PRPF4, PRRG1, PSMD5, PSMG1, PSPH, PTHLH, PTMA, PTOV1, PTP4A2, PTPN1, PTPRZ1, PUM2, PURA, PYROXD1, RAB14, RABEPK, RABGAP1, RABIF, RACK1, RANBP2, RAPGEF5, RARS1, RASA1, RB1, RBBP8, RBFOX2, RBM6, RBM8A, RBMX, RCBTB2, RDX, RGS19, RGS2, RGS20, RND3, RNF13, RNF2, RO60, ROCK2, RP2, RPA3, RPGR, RPP30, RPP38, RRM1, RTCA, RUVBL1, RXYLT1, SCAF11, SCFD1, SCML2, SDHD, SEC23A, SEC24B, SEMA3C, SEMA3F, SERPINE2, SFRP1, SIAH1, SLBP, SLC11A2, SLC16A1, SLC25A5, SLC2A1, SLC2A3, SLC31A1, SLC35A1, SLC9A6, SMAD4, SMARCA1, SMARCA2, SMC1A, SNRNP200, SNRPF, SNRPG, SNTB2, SNX4, SNX7, SORL1, SP100, SQLE, SRF, SRI, SRSF1, SRSF11, SSB, STARD7, STAU1, STEAP1, STK3, STRN3, STT3A, STX6, STXBP3, SUGP2, SUMO1, SVIL, SYPL1, TACC1, TARBP1, TBL2, TBXA2R, TCEAL1, TCERG1, TCFL5, TENT4A, TERF1, TFAP4, TGDS, TGFBR2, TJP2, TLK2, TM9SF2, TMEM187, TMX1, TNC, TNFRSF1A, TOMM20, TOP2A, TOP2B, TOPORS, TOR1A, TP53BP1, TP63, TPR, TPST2, TPX2, TRA2B, TRIM13, TRIM23, TRIM38, TRIM44, TRIP12, TRIP13, TSNAX, TUBGCP2, TUSC2, TYMS, UBA2, UBE2C, UBE2D3, UBE2N, UBE4A, UBR5, UGDH, UMPS, UPF3A, URI1, USP1, USP14, USP6, USP7, UTP3, VAMP4, VPS26C, VRK1, VSNL1, WASF1, WNK1, WNT5A, WWOX, WWTR1, XPA, XPO1, YAF2, YES1, YME1L1, YTHDC1, ZDHHC3, ZFAND5, ZFR, ZMYM2, ZMYND11, ZMYND8, ZNF133, ZNF146, ZNF148, ZNF638, ZWINT
Column: mmc2.xlsx-eTable_14_Gene_sets-ENK_UV_RESPONSE_KERATINOCYTE_DN

Paper: PMC12933612 (part 1 of 2)
